Paper: PMC6547746
Source: Rummagene, which extracts columns of genes from supplementary tables. Genes are given as human symbols even where the study used another organism, and not in the table's order.

Column: 41598_2019_44765_MOESM8_ESM.xlsx-in-Gene
Caption: (top 8 of 213 genes shown in Fig. 8A, 213 genes in Supplementary Table **S11**)  Supplementary Table S11
Genes (368): CXCR3, CHI3L2, LIME1, SPON2, LMF1, GZMK, WDR74, CD81, ORAI1, DHRS3, PI3, CHST12, TMUB1, CCDC107, PAFAH1B3, RPL37A, IDUA, TMIGD2, CCDC61, NUBP2, BCAT2, DGCR6L, RPL18, PNPLA7, SPNS3, ROBO3, LTF, SAMD10, FBF1, CEBPE, PELP1, EVL, RPLP2, FLT3LG, SDR39U1, ZNF444, FCGBP, ARHGAP33, CHLSN, PAXX, PDZD4, NDUFS8, RASSF7, ARL4C, BOP1, ATAD3A, FCER2, C1QTNF6, CD8B, CLEC10A, IL32, RASSF1, SLC29A1, STK32C, ATP6V0E2, PCBP4, HDC, GP9, MVD, CIAO3, KLHDC4, CD8A, FAHD2A, FKBP2, CLIC3, RPS19, CCDC85B, ATP5F1D, RPS26, CD320, CAPS, TIMM50, EIF3G, TRAP1, TNFRSF25, ESYT1, ZFPM1, COQ4, ABHD14A, TSEN54, ENO3, ATAD3B, MAP4K1, LAT, TBL3, PTGDR2, SKAP1, RANGRF, FAM174C, LTBP3, NOC4L, FCRL6, CD27, MTFP1, EOMES, CST7, MMP17, BIN1, TIMP1, GFI1B, CSF1, GZMM, ECH1, PGAP3, LGR6, ABI3, PLEKHF1, NHP2, PDLIM1, WDR18, HAPLN3, PNMA3, S1PR5, FBXO44, RASAL3, NT5C, SDF2L1, MATK, CD9, LSR, UBASH3A, HCST, ADCK1, C12orf57, GOLGA7B, DMAP1, ACSF2, MZB1, ARL2, WDR54, CRIP2, CTSW, AK1, AKT2, SLAMF6, CFAP410, FCRL3, SSBP4, DCXR, BCL7C, NKG7, TBX21, CCR7, PRDX2, VSTM1, CCR3, TTC16, CCS, RHBDD3, MIF, CERS4, RUNX3, PCYT2, TMEM204, GSTM2, DMPK, SLAMF7, DPP7, SNRPA, LCN2, ARHGEF19, MC1R, KRT72, METRNL, FASTK, CLC, GATA2, ISOC2, CD7, MEI1, ENDOG, ZNF683, KLHDC7B, FYN, TMEM161A, DGKQ, CAMK1, SF3A2, GIPC1, C1orf159, ALOX15, APBB1, SAMD3, CHTF18, MARCHF9, KIFC2, MRPS5, SBK1, HOPX, SLC2A4RG, HVCN1, MRPS2, CRIP1, MRPL41, ZAP70, NPDC1, SMYD5, EEFSEC, RPL18A, FOXP3, TECR, OLFM2, DDIT4, FIBP, HMGA1, CD247, LLGL2, DBP, CD3D, RNF126, FXYD5, MAL, THOP1, ARMC5, STMN3, FPGS, PRR5, SURF2, COLQ, RPL28, GLI4, SIGIRR, PRSS33, GPI, REX1BD, AGFG2, NMUR1, COL6A2, KLC2, GATA3, TNFRSF8, LAGE3, IRF2BP1, DUSP23, CD2, GZMH, TRAPPC6A, TRMT61A, DTX3, TCEA2, ITGB7, RPS28, ALDH16A1, NDUFV1, SH2D3A, GSTM4, LGALS12, HAUS7, SLC43A1, MRPL2, CD6, NLRP6, FANCG, FHIP2B, LRRC45, GNLY, UCP2, PILRB, TP53I13, IGLL5, TPM2, PLAAT4, RRP9, SARS2, SMPD3, MON1A, ANTKMT, DMWD, VAMP2, TIGIT, PIK3R6, ABHD14B, CD3E, DUSP2, PLD4, TTC38, ADA, ERI3, POLD2, PRR5L, ZNF414, NCALD, TNFRSF4, OSBPL7, CYB5R3, ANO9, ECSIT, IGSF8, RPUSD3, ST3GAL3, CCL5, B3GAT3, BPI, SORBS3, GZMA, RNF157, CCL4, TPRN, RALGDS, SHISAL2A, LOC728743, MRPL38, RUVBL1, MAGED1, TEDC1, GFER, IL2RB, LMNA, ANKS3, TMEM134, PTGDS, PVRIG, EBP, NMRAL1, KIF22, D2HGDH, SRM, CDC25B, HSPBP1, GZMB, APOBEC3D, SH2D2A, RPS15, ASPSCR1, CDK2AP2, ALOX12, ELAPOR1, COMTD1, PDZK1IP1, SCAMP3, KRTCAP2, MAD1L1, POMGNT1, CTSF, FHIT, PIH1D1, PYHIN1, PTPRCAP, RABEP2, NDUFA3, LCK, CHCHD5, VEGFB, WRAP53, MBD3, LAG3, CLDND2, RRP1, SCNN1D, HRAS, CRAT, THAP7, GSDMB, HIRIP3, ICAM2, TARBP2, IL21R, TMEM160, ERCC2, EDF1, PRKAR1B, APRT, CD5, NDUFB11, LSS, SPATA20, SCRN2, PRF1

Column: 41598_2019_44765_MOESM4_ESM.xlsx-in-Gene
Caption: genes to which multiple male SALS twin probes annotate are given in Supplementary Table **S7**  Supplementary Table S7
Genes (403): FOXD3, FOXF2, CTAGE1, KIF4B, SLCO5A1, SLC6A15, PCDHGB7, IRX2, KCTD1, SORL1, PCDHGA10, RFPL2, CACNA1E, HYI, PDE6B, ZNF530, CPLX2, ANO1, NANOS2, ADCY2, PHOX2B, PALM3, HELT, ZNF596, PAK5, DPP6, ARID5B, VARS2, PKP3, EBF2, SFRP1, SOX11, CNPY1, NEUROG2, KCNMA1, PDZRN3, TMEM174, UBE3C, FBXL7, SIX6, NXN, HCN4, PIGQ, SIM1, RAMP3, MYH9, CSGALNACT1, NELL1, ACTR3C, GAD2, RTKN, CD8A, PPP4R4, TRIM31, OTX2, NDUFS6, GATA4, CHST8, TACC2, DOCK4, STC2, GATM, PTPN2, IRX1, MAPK8IP2, HRK, NR2F2, HSD17B3, GATA6, HOXA4, CCDC158, POU2AF3, DLX5, HEY2, TLX3, EVX1, UNCX, WNK4, DMRTA2, HOXC11, TOGARAM1, C2CD4C, ITLN2, HOXD3, NWD2, AKAP10, PSPH, ANKS1B, ZNF423, PAX7, PCDHGA3, EOMES, GHSR, ARHGEF4, PCDHB5, PI16, ANO4, PRR23C, ADRA1B, ALKAL2, STXBP5L, PSMD6, IZUMO2, QPRT, SLC6A18, PRDM14, LHX8, GLP1R, NRXN1, GFRA4, SLC17A7, HOXD11, C8orf74, PRKCH, IRX5, RGS4, BARHL2, GZMM, SYCP2L, SOX17, NCR2, TMEM132D, PPP1R3C, CCK, LRTM1, DSP, GPR37, ACTL8, MICALL2, CSMD2, EVX2, NOG, SPTBN4, NEUROD1, NKAIN1, SORCS3, NOM1, BICDL2, ZMYM1, ZNF469, MOV10L1, SOX9, ATP6V1H, FGF3, LBX1, RBFOX1, RAPGEF4, GSDME, C19orf33, EMX2, NEUROG3, ST8SIA2, CSTPP1, IGF2, FMN2, NXPH1, SSR3, ANKRD34C, B3GLCT, AFAP1, NALCN, SLIT1, PRLHR, ABLIM2, LAMTOR5, DIP2C, POU4F3, SOX1, PCDHGA8, LHX5, GALNT9, OPCML, FEZF1, PCDHA6, ESRRG, BCL11B, FOXD2, PCDHA13, DYSF, OTP, MXI1, ATG5, GAD1, SMIM8, GABRA1, ZIC4, NTNG1, ANKRD26, GCNT2, SLITRK3, FGF4, SPHKAP, SP6, SLC1A3, BUB3, ISLR2, PSKH1, GTF2B, IRX4, SP9, SOX21, PSMA8, HAND2, SLF2, COL25A1, SHOX2, DCC, PCDHGA5, PCDHB2, C5orf63, SRD5A2, AP1S2, SLFN12L, B4GALNT2, CELF4, TEKT4, ZC3H14, GALR1, BRSK2, SOX2, PCDHB14, HOXC4, DCLK1, MYOD1, DLX1, MTUS2, ZNF10, TWIST1, FBXL16, WT1, MAP9, PDE10A, ZBTB47, PTHLH, ENGASE, IFITM10, PTF1A, SYTL1, SP8, HS3ST4, SMPD3, NTRK3, IFT38, SLC35F4, PCDHGA11, WWP1, MRPL28, SLC51B, NRN1, SPATA18, FAT1, GCM2, ZIC5, RAX, GPANK1, IFITM5, TBX5, CACNA1I, NTMT2, ZNF562, SYCN, PAX1, HAND1, NOCT, GPR151, TRIB2, C1QL2, FRMD4A, ADRA2C, UBE2V2, SLC34A2, SEZ6, POU3F3, COX7A1, STMN2, SALL1, CRTAC1, ISL1, DUSP4, ZNF112, TMEM243, COL7A1, POU3F2, SORCS2, SIX3, OR10H2, VGLL2, TNR, RUFY1, KIF25, COX4I1, CDX2, SHH, CYP26A1, PAX9, SSTR5, EN1, ANXA2R, HOXB6, YOD1, CBLN1, SLC5A8, PTCHD4, SNED1, UNC5A, GRM1, EYA1, LRTM2, ADGRA1, NCOA6, TRIL, EN2, HOXC9, KIAA1217, IPO11, TBX3, RPS6KC1, HLA-C, SIM2, ANKRD40CL, SIX1, DRGX, ZIC1, MYOCD, CAVIN3, FBXO47, WNT5A, FOXG1, ADCY8, CPLANE2, PCDHB16, ALG10, BDKRB2, PTH2R, SLIT3, CCNP, TMEM132B, SHISA6, SPACA1, NR2F1, GRHL2, CDH8, TBX15, HLA-E, RNF14, TFAP2D, PTN, CREB5, SERPINA5, CSMD1, SPACA7, KANK3, OLFM3, DNAJC15, TBC1D3G, EIF4A2, SALL3, CELF3, PITX2, ABCA5, LHPP, WIPF3, MAP1LC3C, LHX9, CLXN, TJP1, GRIK3, ZBTB40, APBA2, PRDM13, SORBS2, PCDHGB2, PCDHGA1, LRRC4B, YAP1, RFX4, CACNA1H, ASAP2, TLX1, CRISP2, TMEM121, ZIC2, GBX2, TBR1, LMX1B, GSX1, LIPA, MSX1, DSC3, OSR1, SRRM4, LYPD1, NPTX2, HOXC12, CHAT, RAB11FIP2, TFAP2B, PRDM6, CCDC17, TEAD1, OLIG2, OTX1, PKNOX2

Column: 41598_2019_44765_MOESM6_ESM.xlsx-in-Gene
Caption: greater (Fig. 6A, top genes shown in Fig. 6C, full list in Supplementary Table **S9**)  Supplementary Table S9
Genes (692): CDC20, PHGDH, THEM6, FCRL6, ADORA3, WDR54, EBP, HRAS, AGAP1, HAGHL, ZNF444, FITM1, LSS, ECSIT, CD81, GZMK, RNF126, SLC43A1, APOBEC3D, DUSP23, ADA, EDF1, GZMH, WDR62, MAD1L1, PDZD4, DENND6B, FCMR, PNPLA7, PI3, HSD11B1L, JAG2, CAMK1, PRTN3, CCDC28B, RDH13, ARHGEF19, TBX21, HES6, TRAPPC6A, KLRK1, HAUS7, C12orf57, NDUFV1, LMF1, KIR3DL1, PLAAT5, CUTA, SDC2, LTBP3, ARHGAP22, CEACAM6, CCDC107, IRF2BP1, NOP53, NCALD, SLC25A4, MVK, KRT72, NMUR1, CRIP1, PRSS33, REX1BD, DDIT4, MYOM2, DGCR6L, HMGA1, SH2D2A, SLC45A3, CTU1, PCYT2, CYB5R3, METRNL, FDXR, CD9, CCS, DTX3, IGSF8, COL7A1, SOX13, SELENOM, FLT4, WDR46, CALY, PDGFRB, P2RX6, MAGED1, ASTN2, SNTA1, PLAAT4, LAT, IGSF9B, KLHDC7B, CSTPP1, GIPC1, MS4A2, ADGRE1, SLAMF6, IL2RB, SNRPN, P2RY6, LSR, SOCS1, POMGNT1, MBD3, LRFN3, CD247, BOLA1, NTHL1, ZNF853, TMIGD2, GZMB, SMYD3, RABEP2, IL5RA, MMP17, CEACAM8, FAM174C, BCL7C, KIR3DL2, ARL2, EXD3, ACSF2, ADGRG5, SLX9, RNF157, LAGE3, SLC29A1, ORAI1, OLFM2, PODXL2, CD6, CD2, MRM1, SLAMF7, TMUB1, GNLY, RPS26, LAG3, SMAGP, CTSW, NOC4L, MIF, RPL37A, CD70, NDUFA3, HDC, APBB1, FOXP3, REXO5, OLIG2, BPI, CD5, LYPD2, EEFSEC, SETDB2-PHF11, RALGDS, CRIP2, ITGB7, AGFG2, ZFPM1, POLD2, C20orf204, STAG3, PIH1D1, SH2D3A, VSTM1, SPNS3, CCDC102A, RASSF1, CFAP410, GPA33, SORBS3, ABHD14A, LTF, DMPK, B4GALT2, PBX4, ZBTB42, JAKMIP1, METTL1, PPAN, KLC2, RUVBL1, METAP1D, FCRL3, LRRC20, PDZK1IP1, ATAD3B, LYNX1, PRKAR1B, CLDN5, STMN3, PIDD1, EPB41L4A, TMEM161A, UNG, ZAP70, CDKN2A, RPP21, TIGD5, SHISAL2A, ATG9B, CARMIL2, DCXR, TOP6BL, TRAP1, NTRK1, QPRT, ACOT7, GAR1, VAMP2, TCEA2, MZB1, SNED1, SAMD3, KRTCAP3, NAXE, RTN4R, ADAT3, COMTD1, PLEKHF1, SDR39U1, SPSB1, FXYD7, GPI, HOPX, FCER2, GADD45G, RPLP2, EIF3C, IDUA, CELSR3, CD99, FDX2, COL6A2, CARMIL3, ADCK1, GFER, SCRN2, FRMPD3, GAREM2, ABHD14B, CACFD1, ZNF584, FAHD2A, RTP5, CLC, KISS1R, STX1A, TUBB4A, MRPS2, VIPR2, WNT7A, KIFC2, ATP6V0E2, TIMM50, CD160, LGALS12, PCBP4, SPON2, GZMA, AZU1, LCNL1, ZNF579, ANO9, C1QTNF6, ADGRG1, MVD, FIBP, ARHGAP33, CERS4, ACOT4, WFIKKN1, DPP7, KIF22, ADAMTSL2, COQ4, GAMT, GNG8, EIF3G, FEZ1, CCDC85B, CHDH, FBXO44, GP9, AKT2, FBXO2, HSD17B8, HGH1, KRTCAP2, TMEM238, CHST12, KHK, PLD4, CEBPE, PRSS23, OSBPL7, ATAD3A, DUSP14, MRPL38, SNRPA, ZNF683, GRIN3B, CDT1, ANKS3, PCSK4, PTGDR2, CCL3, RPUSD3, ZNF703, TMEM204, DGKQ, BOP1, BACE2, THOP1, PRR5L, FHIP2B, EBF4, SIGLEC8, CD3D, MEI1, PLSCR3, PELP1, FLT1, MSC, CLIC3, SIGIRR, ABI3, RPUSD2, LCN2, FKBP2, DMAP1, MTFP1, PCOLCE, FAM229A, SCAMP3, PRR5, LMNA, MC1R, TLCD3A, LIME1, KIR2DS4, HVCN1, NECTIN2, CHPF, ARMC5, GSTM1, RRP1, DEFA4, MAFF, TNFRSF25, DMWD, B3GAT3, KLRC3, TIMP1, NPIPA1, ACTL10, EFNA3, FLT3LG, RPL18A, HIRIP3, NHLRC4, NKX3-1, PGAP3, CCDC120, ICAM4, ASB2, EVL, EVA1C, HOXA4, CDIP1, B3GAT1, CSF1, RRP9, GPR55, S1PR5, DBP, ADAMTSL5, MS4A3, RASAL3, TP53I13, MRPL2, CCL5, ADRA2A, NDUFB11, FASTK, FNDC10, B4GALNT3, DHRS3, TNXB, CCDC61, PRSS21, GRTP1, TMEM134, MCRIP2, FYN, CCNF, PRF1, WDR74, NLRP6, NPDC1, NDUFS8, DHRS11, TNFRSF8, TRIM46, TSNARE1, RHBDD3, HCST, ST3GAL3, DNAJC30, OLFM1, AK1, TMEM160, FANCG, LRFN2, TTC38, RUNX3, MRPL41, PEMT, PAFAH1B3, PNMA3, GSTM4, ESYT1, ACY1, MAL, GSTM2, SEC14L2, GATA6, SMPD3, SFTPD, MRPS5, SLC7A8, GLI4, SLC29A2, GATA2, ACE, HSD3B7, ROBO3, ALOX15, GLB1L2, FPGS, CACNG6, IZUMO4, SBK1, RECQL4, PRX, PKN3, ANGPTL6, SDF2L1, RPS28, PTRH1, UCP2, PDLIM1, CCR3, CLDND2, NUBP2, ALDH16A1, HSPBP1, IL17RB, CD320, TMPRSS9, GPC1, SURF2, GOLGA7B, ENO3, THAP7, ENDOG, TSEN54, CD8B2, CHLSN, MAPK11, ELAPOR1, TKTL1, DUSP8, SLC39A4, RPS15, NKG7, SYNGR3, AAMDC, PVRIG, KIR2DL3, ICAM5, ANKRD39, ARL4C, CACNG8, FBF1, CD8B, SF3A2, TOGARAM2, CD7, DUSP2, MUC20, RPS19, ANXA2R, CHCHD5, P2RY11, DEFA3, NHP2, SAMD10, TREX2, ASPSCR1, ECH1, TMEM44, DEFA1B, PYHIN1, RNF43, ATP1A3, CST7, WDR18, PIK3R6, ISOC2, CASTOR1, GSDMB, TTC16, VEGFB, SPDYC, MATK, ATP5F1D, ZNHIT2, CCR7, TSPEAR, GNB1L, TRMT61A, MON1A, RGS9, SKAP1, APRT, CRTAM, CDK2AP2, SYT17, CDHR1, LRRC45, LMNTD2, PPM1N, CDC42EP1, FAHD2B, ICAM2, NPTXR, CABP5, GNAO1, CRAT, RASSF7, SSBP4, IGFBP6, PRDX2, ERI3, TRIM47, CXCL5, SARS2, BIN1, TPM2, CLEC10A, ZNF414, SAC3D1, VPS51, IKZF3, KLHDC4, ACOT11, SMYD5, CCL4L1, BCAT2, ARHGAP10, KAZN, DEFA1, BCAS4, BICDL1, PTPRCAP, KIFC1, RAB44, SMIM24, TMEM223, MARCHF9, B4GALNT4, TNFRSF4, RETN, ABHD17A, METTL26, REEP6, ANTKMT, CD27, SYP, XPNPEP2, TIGIT, OTOF, HIC1, PTGDS, GIPR, NMRAL1, EPS8L2, UBASH3A, CXCR6, IL34, GFI1B, CCR10, LCK, SRM, KRT18, PILRB, ATAT1, CCL4, CASKIN2, HAPLN3, STK32C, EOMES, DOHH, KANK3, ZMYND15, NT5C, C1orf21, ASIC3, LOC728743, HRH4, CHCHD6, APOBEC3H, CTU2, LLGL2, CHTF18, GATA3, RCAN2, CTSF, KIF19, MST1, TPRN, RPL18, TBL3, SYCE1, DHCR24, CHI3L2, METRN, VMO1, COLQ, AJM1, CD3E, LDOC1, GFI1, CDC25B, IL21R, CCDC34, D2HGDH, NCR3, SLC2A4RG, WRAP53, THBS4, ALOX12, SLC22A17, CAPS, CKB, RPL28, TARBP2, C1orf159, RANGRF, HCN2, ITPRIPL1, CIAO3, CXCR3, TEDC1, PCED1B, SCNN1D, DNPH1, CD8A, SPATC1L, TECR, SGF29, FBXL8, CCDC167, ANKRD13B, MMP23B, ERCC2, CENPM, GZMM, LGALS9B, XCL2, MAP4K1, TNFRSF18, ELANE, IGLL5, SPATA20, FHIT, BEX3, EPN2, FCGBP, LGR6, ZNF48, AKR1C3, KIAA1671, PDCD1, PAXX, TRPC6, FXYD5, TLE2, IL32

Column: 41598_2019_44765_MOESM5_ESM.xlsx-in-Gene
Caption: the control twins DMPs (5, 1, and 1 DMPs, respectively, Fig. 5B, Supplementary Table **S8**)  Supplementary Table S8
Genes (8): MTLN, NRXN1, PRDM13, LNX1, LHB, ZSCAN16, SORL1, ZMYND15

Column: 41598_2019_44765_MOESM3_ESM.xlsx-in-Gene
Caption: p = 0.049, Fig. 4D; full results for all 59 CpGs in Supplementary Table **S6**  Supplementary Table S6
Genes (54): SALL3, GRK5, CPXM1, FBRSL1, NOTO, SAP30, PLEKHM3, RAD9B, ANO1, RAB43, HECW1, FGFRL1, WNT5A, SFRP2, UFD1, SEC22C, CPLX2, PLET1, PYGO1, OLIG3, ST6GAL2, GRIA2, PPP2R2C, RAX, NEGR1, ST8SIA1, PTPN12, KCNH2, ZFP42, LBX1, GRHL2, RGS9BP, PCOLCE2, NALF1, NUP88, OTOP3, MAP9, CCDC47, NHLH2, RPLP2, ATG10, GMNN, NRG1, IGF2, HPSE2, MAP6D1, VXN, SVIL, POM121, NKX1-2, ASCL1, FBXO5, CACNG8, CRABP1
